Source: Rummagene, which extracts columns of genes from supplementary tables. Genes are given as human symbols even where the study used another organism, and not in the table's order.

Genes (19): POSTN, IL6, IL4, CD68, COL1A2, OCLN, FAP, TRPV1, IL17A, ACTA2, SLPI, IL13, GAPDH, COL1A1, CDH1, CCN2, PTPRC, IL5, TRPV2
Column: 13223_2022_680_MOESM1_ESM.docx-0-Gene_symbol
Caption: Additional file 1: Table S1. List of primers used for real-time PCR. Table S2. Gene expression levels in bronchial biopsies at baseline (T0). Table S3. Fold changes in gene expression levels in bronchial biopsies between T2 and T0

Genes (14): PTPRC, POSTN, ACTA2, OCLN, CD68, UCHL1, CCN2, CDH1, FAP, TRPV1, SLPI, COL1A1, IL6, COL1A2
Column: 13223_2022_680_MOESM1_ESM.docx-1-Unnamed_0; 13223_2022_680_MOESM1_ESM.docx-2-Unnamed_0

Paper: PMC9087992
